Paper: PMC3348145
Gene lists read by software from the paper's tables and supplementary files (Rummagene). Names were converted to human gene symbols, whatever the organism studied; row order is not kept.

Column: pone.0036383.s006.xls-Sheet2-Discovered_Marker_Genes_in_TCGA_Dataset_Overlapped_with_Independent_Dataset
Caption: (67.8%) were downregulated and 73 (32.2%) are upregulated in the chemoresistant group (Figure 1A; **Table S1**)  The 227 genes are differentially expressed between chemoresistant and chemosensitive patients (P<0.05, as identified by parametric t-test).(XLS)  Click here for additional data file
Genes (194): HTR3A, CYP4X1, CAPN13, SLC39A2, POU2AF1, BTNL9, TREML2, NFIB, S1PR3, ADGRL2, METRN, SUSD4, RPS24, FKBP1B, AGR2, LAYN, ZYG11A, FMN2, PPP1R1B, PAX6, SV2C, SLC27A6, SLC26A9, EXTL1, PDZK1, NPR3, IL27, EPHB3, MDK, DEFB132, CDH12, PSAT1, KCNE3, SIDT1, RTN4R, LSAMP, TRIML2, IL15, CPEB1, CCM2L, SDF2L1, ASPHD1, NDRG2, G0S2, DMRT3, TCF15, GPT2, LRIG1, USP18, H1-2, SULT1C2, UGT8, CNDP1, NLGN1, AKAP12, HES1, FGFBP1, ITLN1, ESM1, TAFA4, CYP4Z1, NKX6-2, SLC25A41, SLC4A11, AQP6, FILIP1, MAGEF1, TSPAN3, TTYH1, LIPG, SCGB1C1, PPP6R1, RYR3, SULT2B1, STXBP6, KRT12, CNN2, CREB5, TRPV6, LTK, ARL14, BEST4, PCK1, KCTD1, CSRP3, L1TD1, MAB21L2, SSUH2, MMP1, TSPAN7, NEXMIF, ARNT2, FXYD6, NPAS3, RPS4Y1, RANBP1, RPS28, PCSK6, LRRC75B, MMP17, ACKR3, HSPB7, DAPL1, IL11RA, CATSPERD, ACTR3C, NCKAP5, POU5F1, KCNN3, ST6GALNAC1, BCHE, LGR5, MEGF11, MMP10, BFSP1, OGN, HSD11B2, LAX1, AVIL, GABRP, B3GALNT1, IGFBP5, TLE2, CXCR4, ADAMTS5, SYT13, PRSS36, WNK4, ICAM5, BFSP2, NPY, ATP8A2, EFNB2, SLC1A3, MATK, RPL36, VTCN1, SCGB3A1, PIP5K1B, RBM11, CYBRD1, OAS3, NFE2, DKK1, AADAC, LONRF3, SLAMF7, XBP1, ERMP1, CRCT1, PDE3A, IMPA2, TRIM49, NRG4, ACSS3, EEF1A2, FAM133A, PRAP1, CALML3, A2M, RAB27B, TNFRSF17, PLA2G7, KCNH2, MAGEE2, PHGDH, CD38, KCNB1, TMTC1, OXTR, SETBP1, GFRA1, LCTL, AQP5, RNF148, ISG20, AMPD1, FOXA2, FZD4, GAP43, AREG, KCNJ16, HMGCS1, SPOCK2, SPATA4, SLC5A1, CHIT1, SERTAD4, PNLDC1, JAKMIP2, S100A4, C16orf89, CDH4, C1orf115
